Paper: PMC5852562
Source: Rummagene, which extracts columns of genes from supplementary tables. Genes are given as human symbols even where the study used another organism, and not in the table's order.

Column: genes-09-00066.nxml--Gene_Name
Caption: and analyzed using the 2−ΔΔCt method [52]. Sequences of primers used are shown in **Table 1**  List of quantitative reverse transcription polymerase chain reaction (RT-qPCR) primers used in this studyACTBBRYCD31CD45CMYBGATA2WNT3
Genes (5): ACTB, GATA2, PECAM1, PTPRC, WNT3
